Paper: PMC13750095
Source: Rummagene, which extracts columns of genes from supplementary tables. Genes are given as human symbols even where the study used another organism, and not in the table's order.

Column: pr6c00019_si_001.pdf-15-Protein
Genes (26): DECR2 STARD9 CROCC NUP85 AKR1C1 PGAP1 RIC1 HEATR5A H2AZ2 HMBS LHPP TAOK1 IFNGR1 NUDT2 CYTH3 ORMDL1 ATP5F1E TBCEL COPS7B SUMO4 RPS27A H2AX SDHAF2 SH3BGRL2 PRXL2B ZNF800

Column: pr6c00019_si_001.pdf-17-Protein
Genes (19): ITGAX H2AC1 MYL1 H2AZ2 CAMK2G KLHL2 SYT13 ACTC1 H2BC12 ANXA3 SPTBN4 RNPS1 CD163 MYL12A DEFA3 CALCOCO1 ARF1 HRAS SAR1B

Column: pr6c00019_si_001.pdf-18-Protein
Genes (5): PLN NDOR1 DNAAF1 DDX55 VSIG8

Column: pr6c00019_si_001.pdf-20-Protein
Genes (30): PGLYRP1 FAH DEFA3 PCDHGB4 BPGM UBB SOD1 TPM3 CTSG HBG1 HERC2 COL27A1 REG1A ENO1 YWHAB REG1B MB HAPLN1 MYL12B HBZ MYO15B BLVRB CEACAM5 CD2AP RNASE2 POPDC1 MAN1C1 GBA2 CALM1 TUBGCP5

Column: pr6c00019_si_001.pdf-21-Protein
Genes (5): IL33R TMPRSS11D SLC4A1 TUBA1B PGD

Column: pr6c00019_si_001.pdf-22-Protein
Genes (14): NEB PLXNB2 WFDC2 NCAM1 LTBP1 CTH GNPTG ERBB2 VIM OLFM1 BLVRB ENG AGXT OGN
